Paper: PMC6984796 (part 11 of 16)
Source: Rummagene, which extracts columns of genes from supplementary tables. Genes are given as human symbols even where the study used another organism, and not in the table's order.

Column: Supplementary_Data2.xlsx-Hx_siMB_DLD1-Homo_sapiens_hg19__Gene; Supplementary_Data2.xlsx-Hx_siMB_DLD1-Gene_Cards; Supplementary_Data2.xlsx-Hx_siMB_DLD1-gene_name_Homo_sapiens_hg19__Gene
Caption: expressed between siMB and MB+ control cells under equivalent oxygen conditions (Tables I and **SI**)
Genes (2166): AAGAB, AAK1, AAMP, AARS1, AATF, ABCA2, ABCA7, ABCB1, ABCC1, ABCC3, ABCC5, ABCE1, ABCF1, ABCF2, ABHD11, ABHD3, ABITRAM, ACAA2, ACADVL, ACAP2, ACAT2, ACBD3, ACD, ACER3, ACIN1, ACLY, ACOT13, ACOT7, ACOX1, ACP1, ACP6, ACSL4, ACSS2, ACTB, ACTG1, ACTL6A, ACTN4, ACTR1A, ACTR5, ADAM15, ADAR, ADD1, ADD3, ADGRG1, ADGRG6, ADNP, ADNP2, ADRM1, ADSL, AFDN, AGAP1, AGAP3, AGO2, AGRN, AHCTF1, AHCY, AHCYL1, AHDC1, AHNAK, AIFM1, AIFM2, AIP, AKAP12, AKAP8L, AKAP9, AKR1A1, AKR1C3, ALCAM, ALDH18A1, ALDH1B1, ALDH2, ALDH3A1, ALDH9A1, ALDOA, ALG13, ALKBH1, ALKBH3, ALS2, AMFR, AMOTL2, AMPD2, ANAPC11, ANGPTL4, ANKIB1, ANKLE2, ANKRD11, ANKRD17, ANKRD27, ANKZF1, ANLN, ANO10, ANO9, ANXA11, ANXA2, ANXA4, ANXA6, ANXA7, AP1B1, AP1G1, AP1M1, AP1M2, AP2A1, AP2A2, AP3B1, AP3M1, AP5Z1, APBA3, APBB2, APBB3, APEX1, APH1A, APIP, APMAP, APOBEC3B, APOL1, APOL2, APP, ARAP1, ARAP2, ARCN1, AREG, ARF1, ARFGAP1, ARFGAP2, ARFGEF1, ARFGEF2, ARHGAP11A, ARHGAP18, ARHGAP21, ARHGAP29, ARHGAP32, ARHGAP35, ARHGAP45, ARHGAP5, ARHGEF1, ARHGEF11, ARHGEF12, ARHGEF16, ARHGEF5, ARID4A, ARIH2, ARL16, ARL5A, ARMCX3, ARRDC4, ASAH1, ASAP1, ASAP2, ASCC2, ASCC3, ASMTL, ASNS, ASNSD1, ASPH, ASPSCR1, ASXL1, ATAD2, ATF6, ATG16L1, ATG4B, ATG9A, ATIC, ATL2, ATP11A, ATP11B, ATP13A2, ATP13A3, ATP2A2, ATP2B4, ATP2C2, ATP5F1B, ATP5MJ, ATP6AP2, ATP6V1A, ATP6V1C1, ATXN2L, ATXN3, AURKA, AURKB, AVL9, AXIN1, AXIN2, AZIN1, B2M, B3GNT2, B3GNT3, BACH1, BAG1, BAG6, BAP1, BBS2, BCLAF1, BCOR, BCR, BDP1, BFAR, BHLHE40, BIRC6, BLCAP, BLTP1, BLTP3A, BMAL2, BMP1, BMP2, BMS1, BORA, BRAP, BRD4, BRD9, BRF2, BRICD5, BROX, BRWD3, BSPRY, BTAF1, BTF3, BTF3L4, BTN2A1, BUB1, BUB1B, BYSL, BZW1, C11orf24, C11orf68, C18orf21, C19orf33, C19orf53, C1orf174, C1orf52, C2orf76, C3orf52, C5orf15, C6orf15, CAAP1, CAD, CALR, CALU, CAMK2N1, CAMSAP2, CANX, CAP1, CAPG, CAPN1, CAPN10, CAPN2, CAPN7, CAPN8, CAPRIN2, CAPZA2, CAPZB, CARNMT1, CARS1, CASP7, CAST, CBLB, CBR4, CBX3, CCDC12, CCDC137, CCDC14, CCDC149, CCDC174, CCDC22, CCDC28A, CCDC32, CCDC50, CCDC57, CCDC59, CCDC6, CCDC9, CCDC90B, CCDC91, CCHCR1, CCN2, CCNA2, CCNB1, CCNH, CCNI, CCNT2, CCP110, CCS, CCT5, CCT6A, CCT7, CCT8, CCZ1B, CD2AP, CD63, CD99, CDA, CDC37L1, CDC42BPA, CDC42EP1, CDC73, CDCA7L, CDCP1, CDH17, CDH3, CDK1, CDK11B, CDK13, CDK7, CDKN2AIP, CDKN3, CDON, CDT1, CDX2, CELF1, CEMIP2, CENPF, CENPU, CEP350, CEP55, CEP57L1, CEP85, CEP95, CETN2, CFAP36, CFAP68, CFAP97, CGGBP1, CHCHD10, CHCHD4, CHD1L, CHD2, CHD3, CHD4, CHD8, CHEK1, CHEK2, CHID1, CHM, CHMP5, CHMP7, CHORDC1, CHPF, CHPT1, CIAPIN1, CIBAR1, CIC, CKAP2, CKAP2L, CKAP5, CLASRP, CLCN3, CLDN1, CLIC4, CLINT1, CLIP1, CLIP2, CLK2, CLPTM1, CLPTM1L, CLSTN1, CLSTN3, CLU, CMC2, CMPK1, CMTM6, CMTM7, CMTR2, CNDP2, CNOT1, CNP, CNPPD1, CNST, CNTROB, COASY, COBL, COG1, COG4, COG5, COG6, COL17A1, COMMD10, COMMD2, COPS2, COPS4, COPS7A, COPS8, COPZ1, COQ3, COQ4, COX10, COX4I1, CPA4, CPNE1, CPOX, CPPED1, CPSF1, CREB3L2, CREBZF, CREG1, CRELD1, CRIPT, CRTC2, CRYBG2, CSGALNACT2, CSK, CSNK1D, CSNK1E, CSRNP1, CST7, CTBP1, CTCF, CTDSPL, CTNNA1, CTNND1, CTPS2, CTSB, CTSH, CTTNBP2NL, CTU2, CUL2, CUX1, CWC15, CWC22, CWC25, CWC27, CWF19L2, CXXC1, CYBA, CYBRD1, CYC1, CYFIP1, CYP1B1, CYP20A1, CYP2J2, CYP4F11, CYRIB, CYTH2, DAG1, DALRD3, DAPK3, DAXX, DBP, DBT, DCAF1, DCAF11, DCAF12, DCAF13, DCAF6, DCP2, DCTN4, DCTN5, DDB1, DDHD2, DDOST, DDR1, DDRGK1, DDX1, DDX18, DDX19A, DDX21, DDX24, DDX27, DDX3Y, DDX41, DDX50, DDX52, DDX56, DDX6, DEK, DENND1C, DENND3, DENND4C, DENND5A, DGAT1, DGKD, DGUOK, DHCR7, DHTKD1, DHX15, DHX30, DHX32, DHX36, DHX38, DIAPH1, DICER1, DIS3, DLD, DMAC2, DNAAF5, DNAJA3, DNAJB11, DNAJB2, DNAJB9, DNAJC10, DNAJC5, DNHD1, DNM2, DNPEP, DNTTIP2, DOCK5, DOCK6, DOK4, DPAGT1, DPF2, DPH7, DPM1, DPP7, DPYSL2, DSE, DSTN, DTL, DTX2, DUSP11, DUSP5, DUSP6, DYNC1H1, DYNC1LI2, DYNC2I2, DYNLL1, E4F1, EARS2, ECHS1, ECM1, ECPAS, EDEM3, EEA1, EEF1B2, EEF2, EFNA1, EFNB2, EFTUD2, EGFR, EGR1, EHBP1, EHBP1L1, EHD1, EHD4, EHMT2, EIF2AK2, EIF2AK3, EIF2AK4, EIF2B5, EIF3B, EIF3G, EIF4A2, EIF4E, EIF4G2, EIF5, EIF5B, EIPR1, ELAC2, ELF1, ELF3, ELL2, ELOVL1, EMG1, EML2, EML4, ENAH, ENDOD1, ENTPD4, ENTPD6, ENTREP2, EP300, EPAS1, EPB41L1, EPB41L4B, EPCAM, EPG5, EPHA1, EPHA2, EPN2, EPRS1, EPS15, EPS8L1, ERAL1, ERBB3, ERBIN, ERCC2, ERCC3, ERCC5, ERH, ERI1, ERO1A, ESD, ESPL1, ESYT1, ESYT2, ETAA1, ETFA, ETNK1, ETV5, EVI5, EXD2, EXD3, EXOC6, EXOC6B, EXT1, EZH2, EZR, F2RL1, F3, FAAP20, FAHD2A, FAM110A, FAM114A1, FAM120A, FAM120AOS, FAM162A, FAM171B, FAM177A1, FAM193B, FANCI, FAR1, FARP1, FARSA, FARSB, FASN, FASTKD4, FAT1, FBLIM1, FBXO2, FBXO34, FBXO42, FBXO44, FBXO5, FBXO7, FBXO8, FBXW8, FCHSD1, FDFT1, FEZ2, FGFR1OP2, FHIP2A, FIBP, FIP1L1, FLII, FLNA, FLNB, FLOT1, FLYWCH1, FMNL2, FOCAD, FOS, FOXA1, FOXJ3, FOXK1, FOXQ1, FRA10AC1, FRG1, FRMD5, FRMD6, FRS2, FTSJ3, FUBP3, FUCA1, FURIN, FUT8, FXYD5, FYN, FYRD1, FYTTD1, G2E3, G3BP2, G6PC3, GAA, GAB1, GABARAPL1, GADD45B, GADD45GIP1, GAK, GALC, GALNT1, GALNT2, GALNT3, GALNT6, GANAB, GANC, GAPVD1, GART, GAS2L1, GATD3, GBA2, GBE1, GBF1, GBP3, GCC2, GCN1, GDF15, GDPD5, GEMIN6, GGA1, GGA2, GGH, GGNBP2, GGT1, GHITM, GIGYF1, GIGYF2, GLB1, GLCE, GLG1, GLRX3, GLTP, GLYR1, GM2A, GMPR2, GNAI1, GNAI3, GNAS, GNL2, GNL3, GOLGA1, GOLGA3, GOLGA4, GOLGA5, GOLGB1, GOT2, GPANK1, GPATCH4, GPC1, GPD2, GPN2, GPR108, GPR160, GPR35, GPRIN2, GPX1, GPX4, GRB7, GRHL3, GRHPR, GRSF1, GSE1, GSKIP, GSTM4, GSTO1, GSTZ1, GTF2F1, GTF2H3, GTF3C3, GTPBP10, GUSB, GYG1, H2AX, HACL1, HADH, HADHA, HADHB, HAPSTR1, HARS1, HARS2, HBP1, HCFC1, HDAC5, HDGF, HDLBP, HEATR1, HECTD1, HEG1, HELZ2, HEMK1, HERPUD1, HERPUD2, HEXB, HHIPL1, HIBADH, HIBCH, HID1, HINT3, HIPK3, HIVEP2, HJURP, HK2, HLA-A, HLA-B, HLA-C, HLA-E, HLA-F, HM13, HMGA1, HMGB1, HMGCR, HMGCS1, HMGXB3, HMGXB4, HMMR, HNF4A, HNRNPA2B1, HNRNPC, HNRNPDL, HNRNPF, HNRNPH2, HNRNPH3, HNRNPU, HNRNPUL1, HOMER1, HOXA7, HOXB7, HPS4, HS1BP3, HSBP1L1, HSDL1, HSF1, HSP90AA1, HSP90B1, HSPA13, HSPA4L, HSPA8, HSPD1, HSPH1, HTATIP2, HTT, HUS1, HYOU1, IARS1, IARS2, ICAM3, ICE1, ID2, ID3, IDH1, IER3, IFIH1, IFITM2, IFNAR1, IFT25, IGF2R, IGHMBP2, IL17RC, IL20RA, IL6R, ILF3, IMMT, IMP4, IMPACT, INF2, INPP1, INPP5A, INSIG1, INTS1, INTS11, INTS2, IP6K2, IPO9, IQCB1, IQGAP3, IQSEC1, IRAK1, IRAK2, IREB2, IRF3, IRF6, IRF7, IRS1, ISG15, ITCH, ITGA3, ITGB4, ITGB5, ITM2B, ITPK1, ITPR3, ITPRID2, JAG2, JMJD1C, JTB, JUP, KANSL1, KANSL2, KARS1, KAT2A, KAT7, KCTD20, KCTD3, KDELR3, KDF1, KDM2A, KDM3A, KDM4B, KDM5C, KDM7A, KGD4, KHNYN, KHSRP, KIAA1143, KIF18A, KIF1C, KIF5B, KIFC1, KIFC2, KIFC3, KIT, KLC3, KLC4, KLHL12, KLHL18, KLK1, KLK10, KMT2E, KMT5B, KNSTRN, KPNA1, KPNB1, KRI1, KRT13, KRT15, KRT19, KRT8, KRT80, KRTAP2-3, KYAT1, KYAT3, L3MBTL2, LAD1, LAMA5, LAMB1, LAMB2, LAMB3, LAMC1, LAMC2, LARP1, LARP4, LARP4B, LARP7, LARS1, LATS1, LATS2, LBR, LCA5, LCMT1, LDAF1, LDLRAP1, LEMD2, LEMD3, LENG8, LETM1, LGALS1, LGALS3, LGALS3BP, LGALS8, LHPP, LIG3, LIMA1, LIMCH1, LIMS1, LINS1, LIPG, LIPH, LLGL1, LLGL2, LMAN1, LMBRD1, LMF2, LMNA, LMNB2, LMO7, LONP1, LONRF1, LPCAT2, LPP, LRCH1, LRP8, LRRC40, LRRC59, LRRC8A, LRRFIP1, LRRFIP2, LSM12, LSR, LSS, LTN1, LUC7L3, LUZP1, LYAR, LYPLAL1, LYSMD3, MACF1, MAD1L1, MAD2L2, MAGEF1, MAML1, MAN1A1, MAN1B1, MAN2A1, MAN2A2, MAN2B1, MANBA, MAP1S, MAP2K7, MAP3K1, MAP4, MAP4K3, MAP4K5, MAP7, MAPK7, MAPK9, MAPKAPK5, MARCHF5, MARCHF6, MARCHF7, MARK3, MAT2B, MATR3, MBD1, MBD2, MBIP, MBNL1, MCM4, MCPH1, MCUB, ME1, MECP2, MECR, MED10, MED15, MED16, MED18, MED24, MEN1, MEPCE, MET, METTL21A, METTL22, METTL25B, METTL2A, METTL3, METTL4, MEX3C, MFGE8, MFHAS1, MFN1, MGAT1, MGAT5, MGMT, MIA3, MIB2, MICAL1, MICAL2, MICB, MIDEAS, MINDY1, MINK1, MIS18BP1, MISO1, MKI67, MKLN1, MKNK1, MKRN1, MLF1, MLH3, MLLT3, MLPH, MLX, MMADHC, MMS19, MMUT, MOCOS, MON1B, MORC2, MORF4L2, MPHOSPH10, MPHOSPH6, MPI, MPRIP, MPST, MPZL1, MROH1, MROH6, MRPL18, MRPL20, MRPL23, MRPL24, MRPL28, MRPL35, MRPL37, MRPL39, MRPL45, MRPL51, MRPL52, MRPL9, MRPS27, MRPS31, MRPS5, MRRF, MSANTD4, MSH3, MST1R, MSX2, MT-ATP6, MT-CO2, MT-CO3, MT-CYB, MT-ND1, MT-ND2, MT-ND4, MT-ND5, MT2A, MTA2, MTCH2, MTF2, MTHFD1, MTIF2, MTMR4, MTREX, MTUS1, MUC13, MUL1, MUS81, MVD, MVP, MYBBP1A, MYEOV, MYG1, MYH14, MYH9, MYLIP, MYO10, MYO18A, MYO1C, MYO1E, MYO5B, MYO6, MYO9B, MYOF, MZT1, NAA15, NAA20, NAA25, NAA38, NABP2, NADK2, NAF1, NAMPT, NAP1L1, NAPG, NARS2, NAT10, NAXE, NBAS, NBN, NBR1, NCAPD2, NCAPG, NCAPG2, NCDN, NCEH1, NCK2, NCKAP1, NCOR2, NDC80, NDEL1, NDUFA6, NDUFAF1, NDUFB5, NDUFS1, NDUFS4, NDUFS7, NEK2, NELFA, NELFB, NELFE, NEMF, NEURL4, NF1, NFAT5, NFE2L1, NFIC, NFKBIA, NFKBIL1, NFX1, NFXL1, NGDN, NHSL3, NIBAN2, NIF3L1, NIN, NIPA2, NIPBL, NISCH, NLRP2, NME3, NNT, NOB1, NOC2L, NOC4L, NOL11, NOLC1, NOM1, NOMO1, NOMO2, NONO, NOP2, NOP53, NOP56, NOS1, NOSIP, NPC1, NPC2, NPDC1, NPEPPS, NPLOC4, NPM1, NPNT, NPRL2, NPRL3, NQO1, NQO2, NR1D1, NR1D2, NR1H2, NR4A1, NRDC, NRP1, NSA2, NSD1, NSD2, NSFL1C, NSL1, NSMCE1, NSUN2, NSUN4, NT5C2, NT5C3B, NT5DC1, NT5DC2, NTAQ1, NUB1, NUCB1, NUCB2, NUCKS1, NUCLEOLIN, NUDCD1, NUDCD3, NUDT22, NUP107, NUP153, NUP160, NUP205, NUP210, NUP58, NUP88, NUP98, NUSAP1, NUTF2, NXF1, NXN, OAF, OAT, OCIAD2, ODF2, ODR4, OGA, OGFR, OLA1, OLR1, OPTN, ORC1, ORC5, OSBP, OSBPL10, OSBPL2, OSBPL5, OSBPL8, OSBPL9, OSER1, OSGIN1, OSGIN2, OSTF1, OTUD3, OXA1L, OXR1, P3H1, P4HA1, P4HB, PABPC1, PACS1, PAFAH1B3, PAICS, PAIP1, PAK1, PAK4, PALD1, PANK4, PANX1, PAPOLA, PAPSS2, PARD3, PARK7, PARL, PARP10, PARP2, PATJ, PBX2, PCGF1, PCGF2, PCIF1, PCM1, PCMT1, PCMTD1, PCNP, PCNX4, PCYT2, PDAP1, PDCD11, PDCD4, PDCD6IP, PDE4DIP, PDHX, PDIA3, PDIA4, PDLIM5, PDLIM7, PDS5A, PDS5B, PDXDC1, PDZD8, PEMT, PER1, PES1, PEX16, PEX2, PFDN4, PFKP, PGAP6, PGD, PGGHG, PHACTR4, PHAX, PHC1, PHF1, PHF3, PHLDB2, PHPT1, PHRF1, PI4KB, PIAS4, PIBF1, PIEZO1, PIGG, PIGT, PIH1D1, PIK3C2A, PIKFYVE, PIM3, PIP5K1B, PITPNM1, PITRM1, PJA2, PKP2, PLA2G12A, PLCD3, PLCG1, PLD2, PLEC, PLEKHA1, PLEKHA2, PLEKHB2, PLEKHF2, PLEKHG3, PLEKHG5, PLEKHG6, PLGRKT, PLIN3, PLK2, PLK4, PLOD3, PLPBP, PLPP2, PLRG1, PLS1, PLS3, PLXNA1, PLXNB2, PML, PNISR, PNN, PNP, PNPLA6, POC1B, PODXL, POF1B, POLD1, POLD2, POLDIP3, POLE3, POLE4, POLG, POLR1B, POLR1E, POLR2A, POLR2E, POLR2G, POLR2J, POLR3A, POM121, POMGNT1, POMP, PON2, POR, PPCS, PPFIBP1, PPIG, PPIL3, PPIP5K2, PPL, PPM1G, PPP1R12A, PPP1R12C, PPP1R14B, PPP1R15A, PPP1R26, PPP1R7, PPP2R1A, PPP2R2A, PPP2R2D, PPP2R5D, PPP3CA, PPP4R2, PPP4R3A, PPP4R3B, PPP5C, PPRC1, PRAG1, PRCC, PRDX5, PRDX6, PRELID2, PRELID3B, PREP, PREPL, PRIM2, PRKAR2A, PRKCZ, PRKD2, PRKD3, PRKDC, PRMT1, PRMT2IP, PRMT3, PRP4K, PRPF38B, PRPF4, PRPF40A, PRPSAP2, PRR11, PRRC2A, PRRC2B, PRRC2C, PRSS23, PSAP, PSMB1, PSMB4, PSMB7, PSMB9, PSMC6, PSMD11, PSMD4, PSMD6, PSMD7, PSME2, PSME4, PSMF1, PSMG1, PSMG2, PSPC1, PSPH, PSRC1, PSTK, PTBP1, PTBP3, PTCD3, PTDSS2, PTGFRN, PTPN1, PTPN12, PTPN2, PTPN23, PTPRF, PTPRU, PTTG1IP, PWP1, PWP2, PWWP2B, PXN, PYCR1, PYGB, QPRT, QSOX1, R3HCC1, R3HCC1L, R3HDM4, RAB11FIP1, RAB3IP, RAB5A, RABGAP1, RABL6, RACGAP1, RAD17, RAD18, RAD23A, RAI1, RALA, RALGAPB, RALGDS, RALGPS2, RALY, RAN, RANBP2, RANBP3, RANBP9, RARS1, RASD1, RASEF, RB1CC1, RBIS, RBL2, RBM10, RBM19, RBM23, RBM25, RBM26, RBM3, RBM33, RBM47, RBM6, RBMS2, RBMX, RC3H1, RC3H2, RECQL, RECQL4, REEP4, REEP5, RELT, RER1, RETREG2, REXO1, RFC1, RFNG, RGP1, RGPD2, RHBDD1, RHEB, RHOA, RHOB, RHOD, RHOT2, RHOV, RIC8A, RICTOR, RIF1, RINT1, RIOK3, RIPK2, RIT1, RLF, RLIG1, RMDN3, RNASEL, RND3, RNF121, RNF123, RNF126, RNF146, RNF149, RNF215, RNF40, RNH1, RNMT, RO60, ROCK1, ROCK2, RPAP1, RPF1, RPL10, RPL10A, RPL11, RPL12, RPL13A, RPL14, RPL19, RPL22, RPL37, RPL6, RPLP0, RPLP2, RPN1, RPN2, RPRD1A, RPRD2, RPS15A, RPS17, RPS19, RPS20, RPS21, RPS24, RPS25, RPS27A, RPS3A, RPS6KA1, RPS6KA3, RPS6KC1, RPS7, RRBP1, RREB1, RRM2, RRP12, RRP1B, RRP36, RSF1, RSL1D1, RSPRY1, RSRP1, RTN3, RUSC1, RUSF1, RWDD4, RYBP, SACK1H, SACM1L, SAFB, SAMM50, SAP30BP, SART1, SAT1, SATB2, SAV1, SBF1, SBNO1, SBNO2, SBSPON, SCAF1, SCAF11, SCAF8, SCAMP1, SCARB1, SCARB2, SCD, SCG5, SCNN1A, SCRIB, SCRN2, SDAD1, SDC1, SDC4, SDCBP2, SDE2, SDHA, SDR39U1, SEC13, SEC14L1, SEC16A, SEC23A, SEC23B, SEC23IP, SEC24A, SEC24D, SEC31A, SEC62, SEC63, SEH1L, SELENON, SEMA3F, SEMA4B, SENP2, SENP6, SEPHS1, SEPTIN7, SEPTIN9, SERINC2, SERINC5, SERPINB5, SERPINB8, SERPINH1, SERTAD1, SERTAD2, SET, SETD2, SETD9, SETX, SEZ6L2, SF1, SF3B1, SF3B2, SF3B4, SFN, SFSWAP, SFXN3, SGCB, SGO2, SGSM3, SGTB, SH2B1, SH2D3A, SH3BP4, SH3GLB2, SH3RF1, SH3RF2, SH3YL1, SHC1, SHFL, SHLD2, SHQ1, SHROOM3, SIK1, SIN3A, SINHCAF, SIRAL2, SIRT6, SKA1, SKIC2, SKIL, SLC12A4, SLC12A7, SLC12A8, SLC16A1, SLC16A4, SLC17A5, SLC20A1, SLC25A1, SLC25A22, SLC25A23, SLC25A25, SLC25A26, SLC25A3, SLC25A37, SLC25A5, SLC26A6, SLC2A1, SLC2A4RG, SLC30A9, SLC37A1, SLC37A3, SLC38A10, SLC39A11, SLC39A13, SLC39A6, SLC3A2, SLC41A3, SLC44A2, SLC44A4, SLC4A1AP, SLC4A7, SLC66A2, SLC67A1, SLC7A11, SLC7A6OS, SLC9D1, SLCO4A1, SLK, SLU7, SLX9, SMARCA2, SMC5, SMG1, SMG6, SMG7, SMTN, SMYD2, SMYD3, SMYD5, SNAP47, SNAPC2, SNRNP200, SNRNP35, SNRNP70, SNRPB, SNX1, SNX13, SNX14, SNX4, SNX6, SOCS7, SOD1, SOD2, SON, SORBS3, SORL1, SOS2, SP1, SP110, SPAG9, SPATA20, SPATS2L, SPC24, SPCS1, SPEN, SPG7, SPIN1, SPINT1, SPOP, SPRED1, SPRED2, SPRY2, SPTAN1, SPTBN1, SPTLC2, SPTY2D1, SREBF1, SREBF2, SREK1IP1, SRF, SRGAP2, SRP14, SRP68, SRP72, SRP9, SRPRA, SRPRB, SRRD, SRRM1, SRRM2, SRRT, SRSF3, SRSF4, SRSF9, SSR1, SSRP1, SSX2IP, ST13, STAM2, STAMBP, STARD3, STAT6, STAU2, STIM1, STING1, STK24, STK26, STK40, STN1, STRAP, STRN3, STT3B, STX8, STXBP2, SUCLA2, SUCLG2, SUCO, SUGP1, SUGP2, SUMF2, SUN1, SUPT16H, SURF1, SURF6, SUSD1, SUZ12, SWAP70, SYMPK, SYVN1, TACC1, TACC3, TACSTD2, TADA3, TAF10, TAF1B, TAF1C, TAF2, TAF3, TARS1, TARS2, TASOR2, TAX1BP1, TBC1D15, TBC1D17, TBC1D2, TBC1D22A, TBC1D23, TBC1D25, TBC1D5, TBCC, TBK1, TBL1X, TBL3, TBX3, TC2N, TCF25, TCF3, TCIRG1, TCN2, TCP1, TCP11L2, TEP1, TFB1M, TFDP1, TFG, TGDS, TGFBI, TGFBR2, TGOLN2, TGS1, THAP12, THAP7, THOC5, THRAP3, TIAL1, TICAM1, TIMELESS, TIMM22, TIMM44, TIMMDC1, TINAGL1, TINF2, TIPIN, TJP1, TJP2, TJP3, TKT, TLE3, TLN1, TM7SF2, TM9SF3, TM9SF4, TMC4, TMCO1, TMED2, TMED5, TMED9, TMEM106B, TMEM106C, TMEM120A, TMEM129, TMEM135, TMEM14A, TMEM165, TMEM182, TMEM183A, TMEM184C, TMEM214, TMEM216, TMEM245, TMEM259, TMEM39A, TMEM41B, TMEM45B, TMEM63B, TMEM70, TMEM87A, TMEM87B, TMEM9, TMPO, TMUB2, TMX1, TNFAIP3, TNFRSF10A, TNFRSF10B, TNFRSF10D, TNFRSF12A, TNIP1, TNPO1, TNRC18, TNS3, TNS4, TOLLIP, TOM1, TOMM40, TOP2A, TOPBP1, TOR1AIP1, TOX4, TP53, TP53BP2, TPI1, TPP1, TPP2, TPR, TPX2, TRA2A, TRAF7, TRAPPC11, TRAPPC2L, TRAPPC8, TRIM15, TRIM25, TRIM27, TRIM33, TRIM5, TRIP12, TRIP4, TRMT10C, TRMT13, TRMU, TRNT1, TRPC4AP, TRPM4, TRPT1, TSC22D1, TSEN15, TSEN54, TSG101, TSKU, TSPAN1, TSPAN8, TSPO, TSR1, TSSC4, TTC17, TTC3, TTC9, TTK, TTLL12, TTYH3, TUBA4A, TUBB6, TUBG2, TUBGCP6, TVP23B, TWSG1, TXN, TXNIP, U2SURP, UACA, UBA6, UBAP1, UBAP2, UBAP2L, UBASH3B, UBB, UBC, UBE2C, UBE2D2, UBE2J1, UBE2L3, UBE2M, UBE2O, UBE2Q1, UBE2Q2, UBE2V2, UBL4A, UBQLN1, UBQLN4, UBR3, UBR4, UBR5, UBTF, UBXN6, UFL1, UGDH, UGGT2, UGT8, ULK1, UPF1, UPF2, UQCRB, URB1, URB2, USE1, USF2, USO1, USP10, USP15, USP16, USP19, USP22, USP34, USP36, USP37, USP45, USP48, USP53, USP7, USP8, USP9Y, UTP6, UTRN, VAT1, VBP1, VCF1, VCL, VCP, VEGFA, VEZF1, VGLL3, VGLL4, VILL, VPS18, VPS25, VPS26B, VPS35, VPS37B, VRK2, VWDE, WASHC4, WBP11, WDFY1, WDR1, WDR13, WDR18, WDR27, WDR36, WDR41, WDR46, WDR55, WDR75, WFS1, WHAMM, WHRN, WIPF2, WIPI2, WNK1, WSB1, XAB2, XIAP, XPO1, XPO6, XPOT, XRCC1, YAP1, YEATS2, YIF1A, YIPF1, YIPF2, YLPM1, YME1L1, YPEL5, YTHDC2, YTHDF1, YTHDF2, ZBED11, ZBED4, ZBTB21, ZBTB33, ZBTB43, ZC3H11A, ZC3H13, ZC3H14, ZC3H15, ZC3H18, ZC3H7A, ZC3HAV1, ZCCHC10, ZCCHC4, ZCCHC7, ZDHHC12, ZDHHC5, ZFC3H1, ZFP36, ZFR, ZFYVE16, ZFYVE19, ZGPAT, ZMIZ2, ZMYM1, ZMYM2, ZMYM5, ZNF143, ZNF160, ZNF185, ZNF217, ZNF230, ZNF24, ZNF266, ZNF276, ZNF28, ZNF598, ZNF622, ZNF627, ZNF638, ZNF687, ZNF692, ZNF768, ZNF800, ZNF805, ZNF83, ZNF875, ZPR1, ZRANB2, ZSWIM8, ZWINT, ZYX
